Gene lists read by software from the paper's tables and supplementary files (Rummagene). Names were converted to human gene symbols, whatever the organism studied; row order is not kept.

Genes (12): FEN1, MAPK1, PKM, TP53, GBA1, VDR, OPRK1, KAT2A, IDH1, PPARG, ALDH1A1, ADRB2
Column: pharmaceuticals-17-00992.nxml-Table_2-Protein

Paper: PMC11356940
